Paper: PMC6299673
Source: Rummagene, which extracts columns of genes from supplementary tables. Genes are given as human symbols even where the study used another organism, and not in the table's order.

Column: 12575_2018_Article_88.nxml--Transcription_Factor
Caption: that were used in the assessment came from sixteen benchmark sequence datasets in Table **2**  Sixteen benchmark sequence datasets [29]. They are grouped by species. Each sequence dataset has an embedded transcription factorAP-1c-JunCREBNF-1NF-kappaBSp1USF1C/EbalphaGATA-1GAL04GCN4MCM1CAR1
Genes (7): NR1I3, NFKB1, GATA1, USF1, JUN, SRF, CREB1
